Source: Rummagene, which extracts columns of genes from supplementary tables. Genes are given as human symbols even where the study used another organism, and not in the table's order.

Genes (589): AAGAB ABCB9 ACAD11 ACP3 ACTN1 ACTR1A ADCY4 ADD1 ADGRA1 AGAP2 AIDA AIRIM AMACR AMIGO3 AMT AMZ2 ANAPC16 ANKHD1 ANKHD1-EIF4EBP3 ANKK1 ANKRD45 ANKS1A ANKS1B APBB3 APEH ARG2 ARHGAP9 ARHGEF25 ARIH2 ARL6IP4 ARPC5L ARSG AS3MT ASCC1 ASCC2 ASPRV1 ATP23 ATP5MC1 ATP5MK ATP6V0A2 ATPAF1 ATRAID ATRIP AVIL B4GALNT1 BANK1 BARX1 BCL11A BDH2 BICD2 BIRC2 BLTP3A BMAL1 BORCS7 BPTF BROX BSN BTAF1 BTBD10 C10orf105 C10orf62 C17orf58 C1orf122 C3orf18 C3orf62 CABP7 CACNA2D2 CACYBP CALHM1 CALHM2 CALHM3 CAMKV CAPN8 CARD19 CASTOR1 CBX1 CCDC117 CCDC157 CCDC17 CCDC51 CCDC71 CCR7 CD14 CDH23 CDHR4 CDK2AP1 CDK4 CDK5RAP3 CDKN2C CELSR3 CGGBP1 CHMP2B CHN1 CHRDL2 CHST3 CIB4 CLDN23 CLDN25 CLDND2 CLGN CLIP1 CLPS CMC1 CMSS1 CNNM2 CNTLN COL7A1 COPZ2 CPEB3 CRTAC1 CTBP1 CTDSP2 CYB561D2 CYP17A1 CYP26A1 CYP27B1 CYSTM1 DAG1 DALRD3 DARS2 DBNDD2 DCAF5 DCC DCTN2 DDIT4 DDX55 DEF6 DENR DGKQ DHRS12 DHX30 DIABLO DISP1 DMRTA2 DNAJB12 DNAJC1 DNAJC13 DNALI1 DND1 DOCK3 DOK7 DPEP2 DPEP3 DPYSL5 DRD2 DUSP18 ECHDC2 EDAR EEF1AKMT3 EEPD1 EFCAB13 EFCAB14 EIF2B1 EIF4EBP3 ELAVL4 ELL ELMO2 ELOA2 EOMES EPHA1 EPHA10 EPHA7 EPHB1 EPHX2 EPS15 ERI1 ETFB EXD2 EXD3 EYA2 FA2H FAAH FAF1 FAM120A FAM120AOS FAM167A FAM177B FAM193A FANCE FGD3 FGFBP3 FGFRL1 FHIT FHL3 FOXP2 FUOM GAK GALNT1 GALNT10 GAPVD1 GIN1 GLI1 GMPPB GNAI2 GNAT1 GOLGA1 GOLPH3L GPR52 GPX1 GRAMD1C GRIA1 GRIK3 GRK4 GSTO1 GSTO2 HARS1 HARS2 HCAR1 HCAR3 HDHD2 HECTD2 HEMK1 HGFAC HHEX HHIPL2 HIP1R HMGA1 HMGXB4 HNRNPC HORMAD2 HOXB2 HOXB3 HOXB4 HSCB HSPA5 HTR1F HTT HYAL1 HYAL2 HYAL3 IDUA IER3IP1 IFRD2 IGIP IGLON5 IHO1 IK ILRUN IMPDH2 INA INKA1 INPP5B INPP5D IP6K1 IP6K2 IQCH IRAG1 KATNAL2 KCNE3 KCNJ11 KCNK3 KHK KIAA0040 KIF5A KLF7 KLHDC8B KLHL20 KLHL27 KMT5A KNDC1 KNTC1 KPNA2 LAMB2 LAMP2 LARP1 LDLRAP1 LEF1 LIF LOXL4 LRFN1 LRPAP1 LRRC41 LRRC46 LSMEM2 LURAP1 MACIR MAEA MAML3 MANEAL MAP1LC3A MAPKAP1 MAPKAPK3 MAPRE3 MARCHF5 MARCHF9 MARS1 MAST2 MBD6 MCU MDFIC MDGA2 MEAF6 METTL1 METTL21A MFAP3 MFHAS1 MGST2 MIA3 MICU1 MKNK1 MLLT10 MLXIP MOB3C MON1A MPHOSPH9 MRPL10 MRPS14 MSANTD1 MSRA MST1 MST1R MTF1 MTFP1 MTMR3 MTRFR MUTYH MVB12B MYBPH MYL5 NAA80 NCAM1 NCF4 NCKIPSD NCR3LG1 NDUFA2 NDUFAF3 NEBL NEFH NELFB NEURL1 NF2 NFE2L1 NFKBIE NICN1 NINJ1 NIPSNAP1 NKG7 NME6 NOP14 NOXA1 NPDC1 NPEPPS NPHP3 NPRL2 NRBP1 NRDC NSMF NSUN4 NT5C2 NUCB2 NUDT3 NUMB NXPH1 NXPH4 OGFOD2 OS9 OSBP2 OSBPL7 P4HA1 P4HTM PAAF1 PACSIN1 PAM PAOX PAQR6 PAQR8 PARVA PBX3 PCDHA1 PCDHA10 PCDHA11 PCDHA12 PCDHA13 PCDHA2 PCDHA3 PCDHA4 PCDHA5 PCDHA6 PCDHA7 PCDHA8 PCDHA9 PCDHAC1 PCDHB10 PCDHB11 PCDHB15 PCDHB2 PCDHB3 PCDHB5 PCDHB7 PCDHB8 PCGF3 PCGF6 PDCD11 PDCD6 PFDN1 PFKFB4 PHF1 PHF2 PIAS2 PICALM PIK3C2A PIK3R3 PINX1 PIP4K2C PITPNM2 PLEKHA7 PLIN4 PNPLA7 PNPO POLD3 POMGNT1 POU1F1 PPIP5K2 PPP1R3B PPP1R3C PPP6C PRAP1 PRDX1 PRDX6 PRKAR2A PRR15L PRR16 PRSS55 PSMD12 PTK2B PUS10 PYROXD2 QARS1 QRICH1 R3HCC1L RABEPK RABGAP1L RAD54L RASL10A RASSF1 RBFOX1 RBM5 RBM6 RC3H1 RGL2 RGS12 RHBDD3 RHOA RILPL2 RING1 RNF123 RNF212 RNF215 RNF4 RP1L1 RPEL1 RPL10A RPS10 RPS10-NUDT3 RRP12 RSPO1 RSRC2 RXFP3 SAPCD2 SBNO1 SCAI SCRN2 SEC14L2 SEC14L3 SEC14L6 SELENOI SELENOM SEMA3F SERPINC1 SF3A1 SF3A3 SFXN2 SH3BP2 SH3PXD2A SHISA5 SIGLEC7 SIGLECL1 SKAP1 SKIDA1 SKOR2 SLC22A1 SLC25A20 SLC26A1 SLC26A6 SLC35A4 SLC35F6 SLC39A8 SLC39A9 SLC45A2 SLC49A3 SLC4A7 SLC4A9 SLC68A1 SLC75A1 SLCO4C1 SLK SMAD3 SMIM29 SNIP1 SNRPC SNX11 SOFU1 SORCS2 SORCS3 SOX5 SOX9 SP2 SP6 SPAM1 SPDEF SPINK8 SPOCK2 SRA1 STN1 SUFU SUPT3H TAF11 TAF1A TAF5 TAF7 TBC1D14 TBKBP1 TCF4 TCN2 TCP11 TCTA TESK2 TFAP2E THOC5 TIMM8B TMA7 TMCO6 TMEM108 TMEM175 TMEM69 TMEM70 TMEM71 TMEM89 TNIP2 TNKS TNKS2 TRAIP TREX1 TRIM8 TSFM TSPAN1 TSPAN31 TSPAN4 TTC12 TTC39A TUSC2 TXNL1 UBA7 UBB UBE2D3 UCN2 UQCR10 UQCRC1 UQCRH USH1C USP19 USP4 UTP11 UVSSA VPS33A VPS37B VSIG10L WBP1L WDR46 WDR55 WDR6 WNK2 XRRA1 YRDC ZBTB16 ZCCHC8 ZFYVE16 ZMAT2 ZMAT5 ZMYND10 ZMYND8 ZNF423 ZNF511 ZNF513 ZNF589 ZNF705B ZNF705G ZNF77 ZW10
Column: 41467_2024_55326_MOESM3_ESM.xlsx-EUR_ancestry_FUMA_genes-Unnamed_1

Genes (589): AAGAB ABCB9 ACAD11 ACP3 ACTN1 ACTR1A ADCY4 ADD1 ADGRA1 AGAP2 AIDA AIRIM AMACR AMIGO3 AMT AMZ2 ANAPC16 ANKHD1 ANKHD1-EIF4EBP3 ANKK1 ANKRD45 ANKS1A ANKS1B APBB3 APEH ARG2 ARHGAP9 ARHGEF25 ARIH2 ARL6IP4 ARPC5L ARSG AS3MT ASCC1 ASCC2 ASPRV1 ATP23 ATP5MC1 ATP5MK ATP6V0A2 ATPAF1 ATRAID ATRIP AVIL B4GALNT1 BANK1 BARX1 BCL11A BDH2 BICD2 BIRC2 BLTP3A BMAL1 BORCS7 BPTF BROX BSN BTAF1 BTBD10 C10orf105 C10orf62 C17orf58 C1orf122 C3orf18 C3orf62 CABP7 CACNA2D2 CACYBP CALHM1 CALHM2 CALHM3 CAMKV CAPN8 CARD19 CASTOR1 CBX1 CCDC117 CCDC157 CCDC163 CCDC17 CCDC51 CCDC71 CCR7 CD14 CDH23 CDHR4 CDK2AP1 CDK4 CDK5RAP3 CDKN2C CELSR3 CGGBP1 CHMP2B CHN1 CHRDL2 CHST3 CIB4 CLDN23 CLDN25 CLDND2 CLGN CLIP1 CLPS CMC1 CMSS1 CNNM2 CNTLN COL7A1 COPZ2 CPEB3 CRTAC1 CTBP1 CTDSP2 CYB561D2 CYP17A1 CYP26A1 CYP27B1 CYSTM1 DAG1 DALRD3 DARS2 DBNDD2 DCAF5 DCC DCTN2 DDIT4 DDX55 DEF6 DENR DGKQ DHRS12 DHX30 DIABLO DISP1 DMRTA2 DNAJB12 DNAJC1 DNAJC13 DNALI1 DND1 DOCK3 DOK7 DPEP2 DPEP3 DPYSL5 DRD2 DUSP18 ECHDC2 EDAR EEF1AKMT3 EEPD1 EFCAB13 EFCAB14 EIF2B1 EIF4EBP3 ELAVL4 ELL ELMO2 ELOA2 EOMES EPHA1 EPHA10 EPHA7 EPHB1 EPHX2 EPS15 ERI1 ETFB EXD2 EXD3 EYA2 FA2H FAAH FAF1 FAM120A FAM120AOS FAM167A FAM177B FAM193A FANCE FGD3 FGFBP3 FGFRL1 FHIT FHL3 FOXP2 FUOM GAK GALNT1 GALNT10 GAPVD1 GIN1 GLI1 GMPPB GNAI2 GNAT1 GOLGA1 GOLPH3L GPR52 GPX1 GRAMD1C GRIA1 GRIK3 GRK4 GSTO1 GSTO2 HARS1 HARS2 HCAR1 HCAR3 HDHD2 HECTD2 HEMK1 HGFAC HHEX HHIPL2 HIP1R HMGA1 HMGXB4 HNRNPC HORMAD2 HOXB2 HOXB3 HOXB4 HSCB HSPA5 HTR1F HTT HYAL1 HYAL2 HYAL3 IDUA IER3IP1 IFRD2 IGIP IGLON5 IHO1 IK ILRUN IMPDH2 INA INKA1 INPP5B INPP5D IP6K1 IP6K2 IQCH IRAG1 KATNAL2 KCNE3 KCNJ11 KCNK3 KHK KIAA0040 KIF5A KLF7 KLHDC8B KLHL20 KLHL27 KMT5A KNDC1 KNTC1 KPNA2 LAMB2 LAMP2 LARP1 LDLRAP1 LEF1 LIF LOXL4 LRFN1 LRPAP1 LRRC41 LRRC46 LSMEM2 LURAP1 MACIR MAEA MAML3 MANEAL MAP1LC3A MAPKAP1 MAPKAPK3 MAPRE3 MAST2 MBD6 MCU MDFIC MDGA2 MEAF6 METTL1 METTL21A MFAP3 MFHAS1 MGST2 MIA3 MICU1 MKNK1 MLLT10 MLXIP MMP28 MOB3C MON1A MPHOSPH9 MRPL10 MRPS14 MSANTD1 MSRA MST1 MST1R MTF1 MTFP1 MTMR3 MTRFR MUTYH MVB12B MYBPH MYL5 NCAM1 NCF4 NCKIPSD NCR3LG1 NDUFA2 NDUFAF3 NEBL NEFH NELFB NEURL1 NF2 NFE2L1 NFKBIE NICN1 NINJ1 NIPSNAP1 NKG7 NME6 NOP14 NOXA1 NPDC1 NPEPPS NPHP3 NPRL2 NRBP1 NRDC NSMF NSUN4 NT5C2 NUCB2 NUDT3 NUMB NXPH1 NXPH4 OGFOD2 OS9 OSBP2 OSBPL7 P4HA1 P4HTM PAAF1 PACSIN1 PAM PAOX PAQR6 PAQR8 PARVA PBX3 PCDHA1 PCDHA10 PCDHA11 PCDHA12 PCDHA13 PCDHA2 PCDHA3 PCDHA4 PCDHA5 PCDHA6 PCDHA7 PCDHA8 PCDHA9 PCDHAC1 PCDHB10 PCDHB11 PCDHB15 PCDHB16 PCDHB2 PCDHB3 PCDHB5 PCDHB7 PCDHB8 PCGF3 PCGF6 PDCD11 PDCD6 PFDN1 PFKFB4 PHF1 PHF2 PIAS2 PICALM PIK3C2A PIK3R3 PINX1 PIP4K2C PITPNM2 PLEKHA7 PLIN4 PNPLA7 PNPO POLD3 POMGNT1 POU1F1 PPIP5K2 PPP1R3B PPP1R3C PPP6C PRAG1 PRAP1 PRDX1 PRDX6 PRKAR2A PRR15L PRR16 PRSS55 PSMD12 PTK2B PUS10 PYROXD2 QRICH1 R3HCC1L RABEPK RABGAP1L RAD54L RASL10A RASSF1 RBFOX1 RBM5 RBM6 RC3H1 RGL2 RGS12 RHBDD3 RHOA RILPL2 RING1 RNF123 RNF212 RNF215 RNF4 RP1L1 RPEL1 RPL10A RPS10 RPS10-NUDT3 RRP12 RSPO1 RSRC2 RXFP3 SAPCD2 SBNO1 SCAI SCRN2 SEC14L2 SEC14L3 SEC14L6 SELENOI SELENOM SEMA3F SERPINC1 SF3A1 SF3A3 SFXN2 SH3BP2 SH3PXD2A SHISA5 SIGLEC5 SIGLEC7 SIGLECL1 SKAP1 SKIDA1 SKOR2 SLC22A1 SLC25A20 SLC26A1 SLC26A6 SLC35A4 SLC35F6 SLC39A8 SLC39A9 SLC45A2 SLC49A3 SLC4A7 SLC4A9 SLC68A1 SLC75A1 SLCO4C1 SLK SMAD3 SMIM29 SNIP1 SNRPC SNX11 SOFU1 SORCS2 SORCS3 SOX5 SOX9 SP2 SP6 SPAM1 SPDEF SPINK8 SPOCK2 SRA1 STN1 SUFU SUPT3H TAF11 TAF1A TAF5 TAF7 TBC1D14 TBKBP1 TCF4 TCN2 TCP11 TCTA TESK2 TFAP2E THOC5 TIMM8B TMA7 TMCO6 TMEM108 TMEM175 TMEM69 TMEM70 TMEM71 TMEM89 TNIP2 TNKS TNKS2 TRAIP TREX1 TRIM8 TSFM TSPAN1 TSPAN31 TSPAN4 TTC12 TTC39A TUSC2 TXNL1 UBA7 UBB UBE2D3 UCN2 UQCR10 UQCRC1 UQCRH USH1C USP19 USP4 UTP11 UVSSA VPS33A VPS37B VSIG10L WBP1L WDR46 WDR55 WDR6 WNK2 XRRA1 YRDC ZBTB16 ZCCHC8 ZFYVE16 ZMAT2 ZMAT5 ZMYND10 ZMYND8 ZNF423 ZNF511 ZNF513 ZNF589 ZNF705B ZNF705G ZNF77 ZW10
Column: 41467_2024_55326_MOESM3_ESM.xlsx-EUR_ancestry_FUMA_genes-Unnamed_2

Genes (590): AAGAB ABCB9 ACAD11 ACP3 ACTN1 ACTR1A ADCY4 ADD1 ADGRA1 AGAP2 AIDA AIRIM AMACR AMIGO3 AMT AMZ2 ANAPC16 ANKHD1 ANKHD1-EIF4EBP3 ANKK1 ANKRD45 ANKS1A ANKS1B APBB3 APEH ARG2 ARHGAP9 ARHGEF25 ARIH2 ARL6IP4 ARPC5L ARSG AS3MT ASCC1 ASCC2 ASPRV1 ATP23 ATP5MC1 ATP5MK ATP6V0A2 ATPAF1 ATRAID ATRIP AVIL B4GALNT1 BANK1 BARX1 BCL11A BDH2 BICD2 BIRC2 BLTP3A BMAL1 BORCS7 BPTF BROX BSN BTAF1 BTBD10 C10orf105 C10orf62 C17orf58 C1orf122 C3orf18 C3orf62 CABP7 CACNA2D2 CACYBP CALHM1 CALHM2 CALHM3 CAMKV CAPN8 CARD19 CASTOR1 CBX1 CCDC117 CCDC157 CCDC163 CCDC17 CCDC51 CCDC71 CCR7 CD14 CDH23 CDHR4 CDK2AP1 CDK4 CDK5RAP3 CDKN2C CELSR3 CGGBP1 CHMP2B CHN1 CHRDL2 CHST3 CIB4 CLDN23 CLDN25 CLDND2 CLGN CLIP1 CLPS CMC1 CMSS1 CNNM2 CNTLN COL7A1 COPZ2 CPEB3 CRTAC1 CTBP1 CTDSP2 CYB561D2 CYP17A1 CYP26A1 CYP27B1 CYSTM1 DAG1 DALRD3 DARS2 DBNDD2 DCAF5 DCC DCTN2 DDIT4 DDX55 DEF6 DENR DGKQ DHRS12 DHX30 DIABLO DISP1 DMRTA2 DNAJB12 DNAJC1 DNAJC13 DNALI1 DND1 DOCK3 DOK7 DPEP2 DPEP3 DPYSL5 DRD2 DUSP18 ECHDC2 EDAR EEF1AKMT3 EEPD1 EFCAB13 EFCAB14 EIF2B1 EIF4EBP3 ELAVL4 ELL ELMO2 ELOA2 EOMES EPHA1 EPHA10 EPHA7 EPHB1 EPHX2 EPS15 ERI1 ETFB EXD2 EXD3 EYA2 FA2H FAAH FAF1 FAM120A FAM120AOS FAM167A FAM177B FAM193A FANCE FGD3 FGFBP3 FGFRL1 FHIT FHL3 FNDC3A FOXP2 FUOM GAK GALNT1 GALNT10 GAPVD1 GIN1 GLI1 GMPPB GNAI2 GNAT1 GOLGA1 GOLPH3L GPR52 GPX1 GRAMD1C GRIA1 GRIK3 GRK4 GSTO1 GSTO2 HARS1 HARS2 HCAR1 HCAR3 HDHD2 HECTD2 HEMK1 HGFAC HHEX HHIPL2 HIP1R HMGA1 HMGXB4 HNRNPC HORMAD2 HOXB2 HOXB3 HOXB4 HSCB HSPA5 HTR1F HTT HYAL1 HYAL2 HYAL3 IDUA IER3IP1 IFRD2 IGIP IGLON5 IHO1 IK ILRUN IMPDH2 INA INKA1 INPP5B INPP5D IP6K1 IP6K2 IQCH IRAG1 KATNAL2 KCNE3 KCNJ11 KCNK3 KHK KIAA0040 KIF5A KLF7 KLHDC8B KLHL20 KLHL27 KMT5A KNDC1 KNTC1 KPNA2 LAMB2 LAMP2 LARP1 LDLRAP1 LEF1 LIF LOXL4 LRFN1 LRPAP1 LRRC41 LRRC46 LSMEM2 LURAP1 MACIR MAEA MAML3 MANEAL MAP1LC3A MAPKAP1 MAPKAPK3 MAPRE3 MAST2 MBD6 MCU MDFIC MDGA2 MEAF6 METTL1 METTL21A MFAP3 MFHAS1 MGST2 MIA3 MICU1 MKNK1 MLLT10 MLXIP MMP28 MOB3C MON1A MPHOSPH9 MRPL10 MRPS14 MSANTD1 MSRA MST1 MST1R MTF1 MTFP1 MTMR3 MTRFR MUTYH MVB12B MYBPH MYL5 NCAM1 NCF4 NCKIPSD NCR3LG1 NDUFA2 NDUFAF3 NEBL NEFH NELFB NEURL1 NF2 NFE2L1 NFKBIE NICN1 NINJ1 NIPSNAP1 NKG7 NME6 NOP14 NOXA1 NPDC1 NPEPPS NPHP3 NPRL2 NRBP1 NRDC NSMF NSUN4 NT5C2 NUCB2 NUDT3 NUMB NXPH1 NXPH4 OGFOD2 OS9 OSBP2 OSBPL7 P4HA1 P4HTM PAAF1 PACSIN1 PAM PAOX PAQR6 PAQR8 PARVA PBX3 PCDHA1 PCDHA10 PCDHA11 PCDHA12 PCDHA13 PCDHA2 PCDHA3 PCDHA4 PCDHA5 PCDHA6 PCDHA7 PCDHA8 PCDHA9 PCDHAC1 PCDHB10 PCDHB11 PCDHB15 PCDHB16 PCDHB2 PCDHB3 PCDHB5 PCDHB7 PCDHB8 PCGF3 PCGF6 PDCD11 PDCD6 PFDN1 PFKFB4 PHF1 PHF2 PIAS2 PICALM PIK3C2A PIK3R3 PINX1 PIP4K2C PITPNM2 PLEKHA7 PLIN4 PNPLA7 PNPO POLD3 POMGNT1 POU1F1 PPIP5K2 PPP1R3B PPP1R3C PPP6C PRAG1 PRAP1 PRDX1 PRDX6 PRKAR2A PRR15L PRR16 PRSS55 PSMD12 PTK2B PUS10 PYROXD2 QRICH1 R3HCC1L RABEPK RABGAP1L RAD54L RASL10A RASSF1 RBFOX1 RBM5 RBM6 RC3H1 RGL2 RGS12 RHBDD3 RHOA RILPL2 RING1 RNF123 RNF212 RNF215 RNF4 RP1L1 RPEL1 RPL10A RPS10 RPS10-NUDT3 RRP12 RSPO1 RSRC2 RXFP3 SAPCD2 SBNO1 SCAI SCRN2 SEC14L2 SEC14L3 SEC14L6 SELENOI SELENOM SEMA3F SERPINC1 SF3A1 SF3A3 SFXN2 SH3BP2 SH3PXD2A SHISA5 SIGLEC5 SIGLEC7 SIGLECL1 SKAP1 SKIDA1 SKOR2 SLC22A1 SLC25A20 SLC26A1 SLC26A6 SLC35A4 SLC35F6 SLC39A8 SLC39A9 SLC45A2 SLC49A3 SLC4A7 SLC4A9 SLC68A1 SLC75A1 SLCO4C1 SLK SMAD3 SMIM29 SNIP1 SNRPC SNX11 SOFU1 SORCS2 SORCS3 SOX5 SOX9 SP2 SP6 SPAM1 SPDEF SPINK8 SPOCK2 SRA1 STN1 SUFU SUPT3H TAF11 TAF1A TAF5 TAF7 TBC1D14 TBKBP1 TCF4 TCN2 TCP11 TCTA TESK2 TFAP2E THOC5 TIMM8B TMA7 TMCO6 TMEM108 TMEM175 TMEM69 TMEM70 TMEM71 TMEM89 TNIP2 TNKS TNKS2 TRAIP TREX1 TRIM8 TSFM TSPAN1 TSPAN31 TSPAN4 TTC12 TTC39A TUSC2 TXNL1 UBA7 UBB UBE2D3 UCN2 UQCR10 UQCRC1 UQCRH USH1C USP19 USP4 UTP11 UVSSA VPS33A VPS37B VSIG10L WBP1L WDR46 WDR55 WDR6 WNK2 XRRA1 YRDC ZBTB16 ZCCHC8 ZFYVE16 ZMAT2 ZMAT5 ZMYND10 ZMYND8 ZNF423 ZNF511 ZNF513 ZNF589 ZNF705B ZNF705G ZNF77 ZW10
Column: 41467_2024_55326_MOESM3_ESM.xlsx-EUR_ancestry_FUMA_genes-Unnamed_9

Paper: PMC11814113 (part 2 of 2)
